Paper: PMC4374536
Gene lists read by software from the paper's tables and supplementary files (Rummagene). Names were converted to human gene symbols, whatever the organism studied; row order is not kept.

Column: Table2.XLSX-Supplemental_Table_S2-Unnamed_3
Caption: Click here for additional data file
Genes (83): ABAT, AGPAT4, ANK2, APBB1, ARHGAP26, BASP1, BNIP3L, CADM1, CAPZB, CELF2, CEP97, CHL1, CLASP2, CMIP, CNST, CNTN1, CNTNAP2, COL16A1, COP1, CWC15, DBI, DHX15, DLX4, DOK6, DRAP1, DYNLT2B, EDIL3, EIF2B3, ELAPOR1, ENOPH1, EPRS1, FARP1, FHIT, FMN2, FOXP1, GAD1, GIGYF2, GRM5, HIP1, HNRNPA3, HNRNPDL, ITGB1BP1, LRRC8B, LSM12, MCTP1, MSH2, MTX2, NAV2, NCEH1, NELL1, NFAT5, NFKBIA, OPCML, PIK3R1, PLEKHM3, PRKAG2, PSD3, PTPRD, RBSN, SASH1, SCARB2, SDK2, SLC12A2, SLC8A1, SNRPN, SOX5, SPP1, STK39, SWAP70, SYT6, TGOLN2, TMEM181, TMEM51, TNIK, TPRKB, TRAPPC4, TRIM2, UNC5B, UTRN, VAV3, WWOX, ZBTB20, ZCCHC24

Column: Table2.XLSX-Supplemental_Table_S2-Unnamed_7
Caption: Click here for additional data file
Genes (86): ABLIM1, ADCY9, AGPAT4, AKAP6, ANK2, APBB1, APP, ARHGAP26, ATXN10, BLCAP, BMP7, BNIP2, CA1, CADM1, CAMTA2, CELF2, CEP295, CHD7, CLMN, CMIP, CNDP1, CNIH1, CNTNAP2, DLGAP4, DOK6, DYNC1I1, EBF4, EDIL3, ELFN2, FARP1, FARSB, FHIT, FOXP1, GALNT1, GAREM1, GNAZ, GPRC5C, HIP1, HLCS, KCND2, KCNG1, KIAA0930, LIMK1, LRRC4B, LSAMP, MAST3, MXRA7, NAV2, NFAT5, NPLOC4, NRCAM, NSMAF, OPCML, PCM1, PHACTR3, PHGR1, PIK3R1, PMEPA1, PSD3, PSEN1, PTPRD, RAB31, RCAN2, RCN2, RFK, RRM2B, SDK2, SEL1L, SFI1, SGPP2, SNAP25, SNPH, SNRPN, SOX5, STMN2, SULF2, TEAD1, TLE2, TNRC6C, TRAPPC4, TRIM2, TRMT6, TRPM7, UTRN, VAPA, WWOX

Column: Table1.XLSX-Supplemental_Table_S1-Unnamed_2
Caption: scores, respectively. SNP level p-values obtained from INTERSNP (see top SNPs in Supplemental Table **S1**)  Click here for additional data file
Genes (8): APOE, CELF2, NAV2, PCDH9, PDS5B, PRKAG2, PTPRD, TOMM40

Column: fgene-06-00117.nxml--Gene_1
Caption: on the linear regression model in INTERSNP, where the association between each pair of 2**5**  Interaction SNP pairs identified in Log_Delay, Log_IMM, RAV_Recog, RAV_TOT6, and RAV_TOT with uncorrected p ≤ 1 × 10−8MCTP1KHSRPANK2SASH1SOX5PRB1NRXN3NUFIP2PTPRDAKAP6WWOXZDHHC21DOK6
Genes (10): ENOPH1, FBXO45, FHIT, GPR37, KHDRBS2, OPCML, PTPRD, RASSF8, RCC2, ZC3H8

Column: fgene-06-00117.nxml--Gene_2
Genes (13): AKAP6, ANK2, DOK6, KHSRP, MCTP1, NRXN3, NUFIP2, PRB1, PTPRD, SASH1, SOX5, WWOX, ZDHHC21
